Paper: PMC8610377 (part 2 of 2)
Source: Rummagene, which extracts columns of genes from supplementary tables. Genes are given as human symbols even where the study used another organism, and not in the table's order.

Column: mmc3.xlsx-9J10AMut_vs_EV-Gene_name
Genes (212): UFD1, EFCAB6, FAM229A, QRICH2, GTF2E2, TIGD7, MPP2, ZBTB39, TUG1, MCM6, PRR11, DTL, UBE3D, CCND3, USP34, DPCD, ZMYM6, MCM5, KIF14, MAGEF1, ATXN1, CYB561D2, CHAF1B, MYH14, BCL2L2, TP73, ASF1B, CDC6, PHC2, CYB561D1, WDR76, ZNF587B, HNRNPR, CNOT10, E2F1, HIVEP1, PROSER2, RNF169, RBM12B, RIBC2, ZNF594, CCDC90B, C11orf71, RRBP1, ORC1, DGUOK, CDT1, ZNF184, DCAF6, PTBP2, CCNB1IP1, RFC5, USP2, CENPF, EIF2B3, NR2F1, RANBP6, KIF24, ZNF397, DYRK2, UBE2T, SMIM26, FUS, SNRPA, ESPL1, HOXD9, PNRC2, HPCAL1, RRM2, CENPE, H1-0, THOP1, TOP2A, ZBTB43, DHX32, CBY3, TRIM52, MKI67, GRIK5, C10orf95, PLEKHF2, HP1BP3, DST, FOS, GRPEL2, KLHL13, GALM, NTMT1, PRIM2, SLC43A2, VWCE, RUMY2, MSH2, RFC2, HOXD10, DCAKD, FANCE, GMNN, USP40, KRTCAP2, MOAP1, MAF, ZNF789, OSCP1, E2F2, HROB, PRR14, NBPF10, C6orf62, AKIP1, ZFP62, ZNF296, DNAI4, LOC102724594, MRPL17, UNC79, PSRC1, BUD31, BRD8, TK1, DUT, ZNF891, RASL10B, ASH1L, SLC22A1, E2F8, ZBTB26, PBX4, ZBTB5, FUCA2, EXO1, EXOSC4, MAP3K12, ZNF112, WDR6, SPG7, PGBD4, FOSB, ZNF345, GINS2, FAM228B, ULK4, SKIDA1, PCTP, MYH3, FIRRM, WSB1, ELK4, AK8, CRKL, MCM3, RUMY4, SUN1, HSD17B7, KRCC1, CITED2, SUN2, POLD3, PURB, RBM25, ADRA1B, ZNF121, ATXN1L, NBPF19, CHD2, OTX2, TIFA, IQCC, MAT2A, EEFSEC, FKBP5, RBM33, ZNF416, TEF, MYH10, ST7L, MAP1A, FARS2, THUMPD2, TRIB3, OLIG1, POLR3K, NPEPL1, SIAH2, MCM7, AEN, RHBDD2, DPH5, CDC45, LPXN, ASPM, USP24, MCM4, ACTR3B, NBPF12, MMS22L, ZNF79, UNKL, SPATA7, DNAL4, IRF8, PARP16, EMC9, NUFIP2, ABCC5, STOX1, TIGD1, MRM2, TRAK2, RWDD2B, HAX1, RAB36

Column: mmc3.xlsx-9J10_regulated-Gene_name
Genes (1277): DENND6A, INHBB, CLDND1, NECTIN2, GPRC5A, HTRA1, MYO10, TGFB1, NEU1, VRK3, PRR15L, EYA4, PKNOX1, TCF25, C3orf18, AFAP1, RPL10, TUBA1A, CDCA4, FAAH, GRB10, HES4, CTNNAL1, HGD, NLK, MRTFA, BRSK2, CMTM8, ELF1, FAM20C, CXorf38, GUCY1B1, ZNF432, LBHD1, BMP7, STK40, MYB, UBE2R2, PDLIM3, ZBTB12, USP19, SLC16A9, CRK, EXOSC10, DPF2, ZNF503, RUFY2, COLGALT2, SCARA3, RPS25, AP2B1, UNC119B, ZBTB6, GCC1, PRKX, PRKCZ, AKIRIN2, CRISPLD1, CDC42BPA, STEAP2, FGFR2, AMIGO1, POU2F1, GPBP1L1, RPL28, SETD7, SIDT2, MAFF, TSPAN10, PCYOX1, LIN7C, OPHN1, ZSCAN29, BUB1, GNL1, CCNG2, TTK, SLC7A8, PRAME, CEP152, CGA, NFKBIZ, LRP8, PCBP2, VCL, TMEM106C, SMIM10, RPL10A, RBSN, ZNF581, RNF10, AMOTL2, PRKAG2, KLF7, POFUT2, CDKN2D, C22orf23, EML6, SCAND3, DYRK1A, RPS14, TARS1, TMEM245, WWC1, EIF2S3, IGBP1, CAMK2G, EMP3, HHATL, FAF2, TSC1, DCTN2, SLC4A7, MGAT2, ZNF248, TYSND1, RPS3, RPS23, IMPDH2, GULP1, LHX1, PTPN21, RBM47, GPR157, ZBTB34, MAU2, MTF1, TAC1, SYT11, B3GAT1, ABCG1, RAB33B, TPT1, SRP19, LRRTM2, OCIAD1, KMT5B, IQGAP1, PIANP, HJURP, VCPIP1, EIF3D, KITLG, OSER1, ATP8A1, BRAF, DEPDC1, TCF4, DOCK9, MBLAC2, PRRC2B, TBC1D10B, FER1L5, PPARGC1B, KATNAL2, CFL2, RPS16, DCTN4, PARP8, CIROP, RPL9, SRRM2, SLC38A2, SYMPK, RPL23, RIMKLA, RGS14, KLF6, ZNF513, KIFC1, RPLP2, CCNDBP1, PLK1, RIMBP3, TMEM117, EP300, RPS6KA2, TES, KMT2E, LRRC8D, FIBIN, TRPM7, UBXN6, BTG3, FBXO30, WIPF3, CDKL3, ZNF235, RNF103, TUBB4B, CLASRP, CCNT1, FAM219A, TPCN2, ARID5A, ARFGAP1, SOX12, RPL8, MAMLD1, ZNF251, NFAT5, PPEF2, SPIN3, C2orf69, CREBBP, SNRNP200, VLDLR, TRIM25, SMIM10L2A, ZNF467, ESYT1, TNIK, ENOX1, EAF2, TRIB1, EMC9, ACTMAP, MAF, BACH1, GLCE, SMC4, RHOB, MDC1, DYNLT1, DMPK, SIAH1, JUN, TNC, HOXA6, ZDBF2, ZNF713, DNAH10, GINS4, TRAPPC12, ANKRD53, MIDEAS, HMGA2, TP53BP1, NELFA, ZBTB21, HASPIN, AMMECR1L, ARC, ELP4, P2RY1, RPS4X, CDK9, STK11, MAP2K7, H3C2, ST8SIA5, ZNF264, EEF1A2, ECM1, RPL37, CHD5, CEP164, FLCN, HELZ, BLTP3B, IP6K1, MED15, MSTO1, SETD2, ANXA2, UNC5B, B9D2, WDR81, C3orf80, KIF11, ATP2A1, CSRNP1, ARID1A, RBMS1, RP2, CD302, RPL29, CDKN1B, TMT1B, TMEM186, NBPF19, STX5, SP1, GCLC, BCL9L, NR2F1, TPX2, CCDC146, GPATCH8, SCG5, ATP6V0E2, ADAMTS3, GNAI3, PLK5, TRERF1, SKIL, KHDRBS1, KATNA1, ALAS2, EIF3H, ECT2, ZSCAN22, SLITRK5, EEF2, CKAP2, TRIM2, ZUP1, USP53, H2BC18, TBC1D9, ASXL1, ZNF787, IRGQ, OPTN, ANKRD52, AHNAK, DENND5A, POU3F2, CERCAM, SORL1, TAOK2, KIF18A, FIGNL1, TRIP6, VIM, ADAMTS9, HPS3, DLX1, BUB1B, NFIA, TIMP2, RPSA, SMC6, HAPSTR1, DNAL4, SNX10, CBX7, CREB5, GLI2, DLGAP5, UBOX5, TGFBR3, SLIT2, LMO4, ARVCF, SYBU, AURKA, MEF2C, VEZF1, PCDH7, LRRC37A3, SERINC1, UPP1, PABIR2, JOSD1, SACK1G, EZR, MAN1A2, DCP1A, CD151, TOB2, ARHGAP23, RBPMS2, NUDT9, IVNS1ABP, PRC1, ZNF138, NACAD, EXTL2, DNAH3, MAFK, HMMR, CDKN1A, HECA, LMNA, ITGA2, CSNK1E, VDAC2, C1orf116, SPIN4, CSNK1D, MKRN1, TNKS, PRPF8, WFS1, VASH2, DAPK1, SCAF1, C1GALT1C1, PHC3, CEP97, ARCN1, TBC1D4, TMEM255A, TUBB2B, TUBB6, DPY19L3, PANK4, CD44, REEP6, ATF7IP, SLC6A13, ESD, NQO2, AMER1, THRB, CASS4, PPP1R10, PERP, HOXA10, HBEGF, SNW1, ZNF134, GEM, PGM3, GATAD2B, DNAJB5, BTF3, ZEB2, WNT5A, ANKRD26, ANAPC16, REST, FMN2, VAV1, GOLIM4, GPR107, NDUFB3, FEM1B, DUSP16, JMJD1C, RFFL, XPR1, DIAPH3, TAB2, ADNP2, RBM23, UBXN7, H2BC15, TICRR, KIF20A, PIGQ, GMEB2, PABPC1, PLCXD2, BPTF, TNXB, RPL30, EIF4B, SUGP1, ISG15, RPL24, TMEM37, ARHGAP26, NR4A3, SYNRG, RBM15, RAB40B, USP16, RARG, MEX3A, RPL13A, ABCB7, TRAF6, POLDIP3, NOD1, ARID3B, KCNIP3, KIF2C, NCOA4, SIK3, AZI2, HYCC1, B3GAT3, RLIM, RPL23A, TP53INP1, DBP, GAB2, RPL4, NAP1L3, AADAT, P3H4, SAMD10, JARID2, PPP1R15A, SHC1, SIX3, DAPK3, RPS6, UBE2C, TAF7, TNFAIP1, AEN, RPL15, RAB39B, DNAH17, KLHL29, SETD6, NDC80, C1QTNF12, MAP1A, CARMIL1, FYCO1, FZD10, FERMT3, NPR3, INTS3, SKIDA1, NCAPD2, VIRMA, RPSA2, RPS3A, CCN1, KCNAB3, TINCR, RC3H1, NCAPH2, EXOC8, DYNLT2, PRXL2A, MAP1LC3B, ZNF184, CCDC174, PPM1H, CHMP2A, ENC1, TMEM167B, CSF1, ZKSCAN1, MYH15, SF3B3, TMEM171, CLK1, RASSF1, SH3PXD2B, TAT, UHMK1, CSNK2A2, CCDC50, WDR24, SUMO4, GRAMD1B, TM9SF4, FLRT1, SEMA4D, MICALL1, ZBTB18, FBRS, ATP2B1, RIPOR1, HOXA9, GPC1, SPTAN1, DRD4, SLC9D1, RNF208, ERLIN1, TLK1, TFAP4, MYH11, SP2, TMEM43, B4GALNT1, PNMA8A, TBC1D32, PMS1, ZNFX1, DOC2A, MTAP, MAVS, TAF8, GDF11, NFATC2, MYLK2, RPS9, FAT4, VSX2, KPNA2, SUSD4, ZXDB, RPL18A, MARVELD1, RIPK2, RNF187, RUNX1T1, KANSL1, CLIC1, WEE1, TM7SF3, SH2D3C, RBBP6, C6orf141, GOLGA6L10, RACGAP1, RSBN1, ZNF274, DLST, UFM1, MFSD2A, COPA, ZKSCAN5, PSAT1, SLC9A3, ETV4, HIPK2, LPCAT1, YOD1, HSPB8, GLI1, BBIP1, KIF18B, MPZL2, CDCA8, LRRC8A, ACRV1, INCENP, DOCK4, PSPH, DACH1, CCNP, MESP1, CCDC9B, HOXB5, ANKRD13B, KCNQ2, DNAJC13, CREM, MSL2, ARID5B, ITPRIP, PNPLA3, KIF2A, NUCB2, NOL4, PPP4C, RAB21, MAP3K13, ETV3, STRIP2, GRAMD4, KLHL23, NUF2, EIF3E, SLC35G1, MYEF2, CHST11, CHML, RHOA, TPCN1, VCAN, TRIM39, YY1AP1, ADGRL2, ZDHHC23, CHTOP, SEC23A, FBXW7, RCN2, FRMD6, CCNB1, NDRG1, BIRC5, FRK, UBE2S, CASP3, KAZALD1, RPL7A, G2E3, STC2, THG1L, TRPC4AP, RPS24, NCAPG, VPS51, SLC29A2, APPBP2, ANKRD36, EPB41L5, CELF1, LRRC45, RRAGC, BSDC1, FBXW9, LCOR, SLX4, SH3GLB1, SSX2IP, HSPA13, RNF157, CRIM1, CLU, MLXIP, RNF144B, TCF19, CKAP5, SGMS2, ACTG1, DDX6, TM7SF2, FAM53C, STK39, DNAH1, PCDH9, TMBIM6, C5, ABL2, NPC1, TADA2B, AUTS2, GPD2, FUT3, PLCB1, PTCH1, CSTF1, PLEKHM2, PIP5K1A, JADE2, STK35, AMFR, TMEM143, MAP4K5, ALPK3, BASP1, TRIM59, PKD1L1, SLC2A6, EIF3L, OSBP2, ARF1, MT-ND2, CDNF, B4GALT6, ZNF646, BOD1L1, PFKFB3, TRNP1, ARFGEF3, CCDC8, SPATA2L, TMOD1, KIFBP, LUZP1, NFE2L1, G0S2, CADM1, ADAMTS20, SGO2, CHD8, RIT1, FEM1C, DHRS2, ZNF142, BTBD7, DR1, TAF9, E2F7, HNRNPH2, COL20A1, FURIN, SLC6A9, FILIP1L, RAD54L2, ATL2, IDH1, AFF4, CSTF2T, EMILIN3, CPEB2, S100A10, DNA2, RACK1, BTG1, JUND, CORO1C, MINK1, ECSIT, RUMY3, SON, PDPK1, OMA1, ZFP36, SIX1, CTSK, HACE1, TFE3, CDC25C, RNF11, ITPRID2, RPS2, DUSP3, MMP11, DNAJB9, CA14, IQGAP3, PPP1R15B, KPNA6, WARS2, CSNK1G1, TOR1AIP2, TNFRSF12A, XBP1, OTX1, GAS2L3, HMGB2, HDDC3, CPNE1, HCN4, RBM15B, FNIP1, PARP2, CNOT6L, ERGIC1, RPL7, CIRBP, EIF4A2, RUMY1, RAPGEF5, TMEM14C, COX7A2L, DMD, ATP11C, UNC5C, PLK4, C6orf52, ARHGAP24, PLEKHH3, IRX6, ATG13, AMER2, EEF1A1, C1S, CCNL1, ZNF24, MCL1, HAUS8, ZNF714, VAV2, IBTK, ATF4, CENPL, HS2ST1, GID8, LHX4, SDCBP, NAPSA, ARHGAP11A, ADORA2A, PRXL2B, HMGN5, RPL12, BIRC2, SGK2, CREBRF, TAGLN2, RPL35A, ZFP14, ZBTB48, CNTROB, AKAP1, HEG1, ABCA3, DLL1, PDE5A, FOXP2, UBA1, EPB41L2, FAM153A, BACH2, RBMX, SLC5A3, TP53INP2, PAG1, ZFP69, ZNF354C, YWHAH, OTUD7B, MYL6, PIF1, ZBTB40, COX6C, AOC3, FAM20A, ZNF785, ZNF8, SELENOK, KMT2A, JAG2, CNTNAP1, AHI1, ACSL3, H3C6, NRP1, RPL13, RAPGEFL1, SUPT5H, PLCH1, FZR1, RPS11, KLHL15, C3orf38, OSBP, SPRED2, CCAR2, LHX9, RELA, CGGBP1, HIF1AN, IFRD1, GTSE1, LMNB2, STRIP1, PCF11, KCNAB1, FOSL2, ANLN, KCNJ12, VWA8, ZNF496, ZNF154, HOXC4, RLF, DCUN1D4, RPS5, HACL2, KIF22, UNK, PLXDC2, EEIG1, EDEM3, CYTH1, HNRNPA0, SERTAD1, PHLPP2, ZNF510, MEPCE, PCDHGC3, TPD52, PACSIN2, ENDOD1, ARHGEF26, GABARAPL1, RASGEF1A, LPIN1, CCDC9, NR1D1, SPA17, EMILIN2, ZFX, CASTOR2, UBR4, AURKB, SLC1A1, RTKN2, CHAC1, GCN1, TFPI, NACA, INHBE, KDM3B, LTBP2, ADPRHL1, EIF3F, DNAJB6, LPAR3, HEXIM1, EML5, TACC2, RUNDC1, CDCA2, PODXL, SAMD11, INPP5D, PABPN1, PIR, HOXA5, HAUS3, ALAD, BUB3, RPS18, FOXI3, PLPP3, STAT1, ZNF703, DCUN1D3, TERF2, SLC17A8, TPM4, NAP1L1, CBL, LHFPL4, RPL27A, HMGN3, MED30, SLC6A12, TACC3, DUSP1, CDCA3, NFKBIL1, PRRC2A, PPL, AAK1, PLEKHF2, CENPA, NPC1L1, PRKG2, CPEB4, SOCS6, MEF2D, SMARCA2, NOP53, KLF2, SERTAD3, SSR2, GM2A, PRKAR1A, FRS2, MAP7D1, RPS29, ZBTB4, PDK2, HDLBP, PDSS2, XIAP, RPL39, ZNF281, KDM5B, DMWD, CAPN14, SLC25A29, UBP1, SLC7A11, PMVK, TRNAU1AP, ADNP, NFIL3, ZNF687, RPL6, DYNC1H1, SAPCD2, CNN3, ZC3H4, POU3F3, KLHL28, GOLPH3L, AKAP17A, PYGM, VWA7, LRP4, EIF3A, DCBLD1, NOA1, TANC1, SENP5, OTUD1, SPATC1L, VPS35, SEMA3G, DUSP8, ABI1, PEA15, CBX2, ANXA3, PMP22, FAM217B, ING5, GTF2F1, UNC50, BAMBI, SLC16A3, ATP6V1C1, OTUD5, SKAP2, TOPORS, HUWE1, TBX1, IST1, SLC9A8, STMN3, SLC41A2, MEIS1, DPYSL5, EPHA7, CTH, ZNF254, UBALD2, CTNND1, C3, ZFYVE28, PDE10A, DYRK1B, COL5A3, COQ8A, RPL3, H2AC11, NPTX1, SSBP2, LRFN1, CYFIP1, SLC39A9, CAMLG, CCNB2, SPAG5, BAHCC1, AGO2, ZACN, TSTD2, PEX12, C6orf120, ZNF654, ZNF143, EIF1, ALDH3A2, TUB, BARD1, BRD10, MEX3C, WIPF2, SIX5, PLEKHM1, H1-2, KBTBD7, GCLM, NEXN, ZFPM2, CDT1, KLF5, MIDN, ELOVL6, STX6, HMGCS1, COL6A5, VPS13C, B4GAT1, TMEM236, DNAJC27, GNA13, YPEL3, ZC3H11D, IGFBP5, GPX8, NRBP1, ITPR1, SYNGR3, SACK1D, TSPYL2, KLHL11, TMEM135, HIC2, LRP1B, GVQW3, BCAM, TTC13, SETDB1, MBIP, CACHD1, KATNIP, TBL1X, CNTF, TGIF2, H1-0, SLC25A6, PTPRH, EPB41L4B, FASTK, LIG3, THRAP3, LRIG1, GPR85, MAPK8IP1, MAFG, FAM110A, SUOX, ELAVL2, LGALS3, SOWAHA, KIF4A, CDC20, UBC, BCOR, RANBP10, TIAL1, PBK, CTNNA1, GGNBP2, ZFP62, TMF1, DUSP9, RPL5, DCLK2, ZNF75D, KIF23, SREBF1, ZBED4, SRCAP, BICD1, LGR4, RNF139, CD55, RAD51D, CRTC1, RPS8, TEX15, RIDA, SLC26A1, GGCT, SLC44A5, RPL18, SRD5A1, FOXRED2, GMEB1, CHRDL1, RPL32, SLC39A8, TPM1, PACSIN1, POLR1D, ABCA1, ZKSCAN2, SUPT6H, PER1, CCDC88C, ARL6IP1, TNK2, LGALS1, RPS19, SLC25A3, NUDCD2, GLCCI1, ANKRD34A, UBAP1, SMAD6, CXXC4, HBP1, ZFHX4, CTDSP2, CENPN, L1CAM, ZNF460, LILRB3, ZZEF1, GCNA, GPR78, CALM1, NUMA1, KIF20B, GABRR2, MAP2K6, ADAM8, EPHA4, GOLGA3, CS, CTDSPL, KMT2D, HIVEP1, RPL34, VPS28, ARRDC3, SLC48A1, NXF1, HADHA, GPT2, RPLP0, TAOK1, BUD13, TUFT1, CKAP2L, ARHGAP19, KLC1, INO80D, DTNA, RFX1, BRI3BP, KRT8, RPL21, EOMES, PNRC1

Column: mmc3.xlsx-9J10_AND_FOXO3a-Gene_name
Genes (300): RNF11, VPS51, KIF11, KLF7, TMBIM6, ATP2B1, RPL7, ITPRIP, CFL2, SYMPK, CEP97, EPB41L4B, SAPCD2, LRRC37A3, ANXA2, GVQW3, CSNK1E, OPTN, ABCA3, GUCY1B1, GPBP1L1, CCDC88C, PNMA8A, STC2, SETD7, NUMA1, PSPH, CDKN1A, MEX3A, NUF2, ATL2, MBIP, NDRG1, CREBRF, SREBF1, ADAMTS9, MESP1, CCDC50, STX5, DCUN1D4, FBXO30, GGCT, SNW1, HNRNPH2, ZNFX1, PLEKHH3, CLK1, NFATC2, TTK, SPA17, MAP1A, PLEKHM2, CTNNA1, ADAMTS20, AHI1, SSX2IP, WWC1, KIF2A, USP19, PSAT1, CYTH1, JMJD1C, REST, SLC16A9, PPARGC1B, FBXW7, MSTO1, ZFP36, ARID5B, VAV2, BTG1, UBXN6, AHNAK, CKAP2L, RNF208, POU3F2, ZFYVE28, MYH11, TMEM245, BPTF, YOD1, ZNF467, NFE2L1, EML5, LRRC8A, DBP, ZBTB34, INO80D, HBP1, KLF2, GRB10, HMMR, IQGAP1, RP2, ADAMTS3, PPP1R10, PMVK, VPS28, KAZALD1, PLEKHM1, TOR1AIP2, OTUD1, CTH, SH3PXD2B, PDE10A, VCPIP1, TYSND1, CDKN1B, PACSIN2, SH3GLB1, CCNG2, AKAP1, ATG13, OTUD7B, LHX4, SLC29A2, CTSK, CD55, MTAP, LRP8, SLC6A9, TRIM25, STK39, GAB2, TRIM59, LRRTM2, PLCXD2, KLF5, HAUS3, DNAJC27, RANBP10, GPT2, ZBTB4, TNKS, RRAGC, TP53INP1, IVNS1ABP, RIMKLA, OTUD5, IST1, HMGB2, EOMES, LRRC8D, PNPLA3, PERP, FOXRED2, TAF8, H2AC11, TMOD1, LPAR3, DCBLD1, MYB, VLDLR, MAU2, DYRK1B, BACH1, KDM3B, E2F7, SLC6A13, VRK3, SLC39A8, FURIN, C3orf80, STRIP1, TMF1, MIDEAS, KANSL1, TFPI, TRPC4AP, PGM3, NR1D1, SPIN4, HDDC3, SLC7A11, TBC1D9, CGGBP1, TP53INP2, TRNP1, MKRN1, NPTX1, BRAF, HADHA, KCNIP3, RNF103, CHAC1, NQO2, HELZ, MAFF, USP53, INHBE, PMS1, BRI3BP, NFIL3, MAFK, ZUP1, C1orf116, RC3H1, APPBP2, TUBA1A, GPR157, GDF11, CCDC8, TFAP4, ENOX1, BIRC2, ZFHX4, ELF1, DLST, MAP1LC3B, ENC1, DNAJB6, AMFR, NPC1, TSC1, HCN4, FRS2, KLF6, YPEL3, ZDBF2, DPYSL5, SLC4A7, ARRDC3, TUB, ZNF503, SLC6A12, KMT2E, H1-2, ZFX, ERGIC1, KPNA6, BSDC1, NFIA, SCAND3, HOXC4, MAP2K7, TTC13, NDC80, UBALD2, CD44, AMOTL2, CCNDBP1, ENDOD1, CASTOR2, ZC3H4, TPCN1, GATAD2B, CLDND1, BACH2, TUFT1, ZFP69, ABCB7, DDX6, HIPK2, SAMD11, PNRC1, FNIP1, SUSD4, MEF2D, TEX15, CTDSP2, VWA8, SP2, JAG2, SMC6, ASXL1, TOPORS, VEZF1, CTNND1, DUSP9, FEM1C, NFKBIZ, FOSL2, ZEB2, H3C2, HECA, IQGAP3, TRNAU1AP, CDC25C, MBLAC2, SPRED2, ABI1, GABARAPL1, HIF1AN, STMN3, ZBTB40, GOLPH3L, NRP1, WIPF2, SERINC1, H3C6, KLHL28, P3H4, CREBBP, BRSK2, TSPYL2, UNC5B, SMIM10, SDCBP, AMER1, RAD51D

Column: mmc3.xlsx-9J10_only-Gene_name
Genes (977): GCLC, OSER1, BARD1, XIAP, RPL34, UBE2C, SUMO4, TRIM39, PARP2, RPL30, HOXA6, NAP1L1, NUDCD2, UBE2S, GM2A, PDPK1, SUOX, RARG, MARVELD1, POLDIP3, ACRV1, CHD8, KMT2A, GPD2, HEXIM1, PRC1, DRD4, PCDHGC3, NPC1L1, SEMA3G, CREM, LRP4, FUT3, COPA, NDUFB3, CSNK1G1, PARP8, KATNIP, PPM1H, ETV4, VPS13C, GCC1, MEPCE, TBL1X, PABPC1, AMMECR1L, LILRB3, WFS1, KIF20A, DPY19L3, DNA2, LMNA, SMIM10L2A, DNAH3, TAGLN2, ZNF787, SLC9A8, NFAT5, SOX12, CCNB2, IP6K1, DOC2A, CD151, CAMK2G, ZFPM2, EML6, SLC38A2, HMGCS1, DCUN1D3, GRAMD4, CHRDL1, RPL13, SETD2, CHML, PRKCZ, HIC2, FEM1B, ARHGAP19, KDM5B, PDK2, MYEF2, ITGA2, GCNA, SLC9D1, LHX1, GMEB2, ALPK3, MSL2, PCDH9, CCAR2, BUD13, PLPP3, HYCC1, SACK1G, UBR4, HACL2, HJURP, FAM110A, PRKAR1A, THRB, TMEM255A, HSPB8, DHRS2, WARS2, SP1, RNF139, ABL2, FLCN, CCDC146, FAM20A, DPF2, FIBIN, CHST11, TMEM106C, GPX8, MDC1, RPL10A, ACSL3, ARHGEF26, SIDT2, RPL7A, HOXA10, ZNF432, ADNP, HUWE1, CBL, LRP1B, ARVCF, FAAH, FAM53C, FGFR2, ZDHHC23, PRXL2B, SMAD6, CELF1, CDCA3, STK40, KCNQ2, DYRK1A, KIFBP, CDC20, COL20A1, TMEM186, BMP7, VIM, REEP6, TBX1, GMEB1, HASPIN, FAM20C, SRP19, CDCA2, JARID2, INTS3, RIPK2, GID8, CLASRP, PTPN21, RPL35A, JUND, NRBP1, H2BC15, TMEM43, RNF187, RPL39, TPD52, SLC7A8, ECM1, NOL4, PRRC2B, SLC39A9, RUMY3, TM7SF2, HHATL, PLCB1, MED30, COQ8A, TNFAIP1, PLK4, ZSCAN29, GOLIM4, ZKSCAN5, RPL21, RCN2, RFFL, TBC1D4, RFX1, STRIP2, PPP4C, RPS29, ETV3, VCAN, ZBTB18, NPR3, CALM1, FERMT3, KIF22, RPS4X, HSPA13, CHTOP, EIF1, SAMD10, PIANP, CACHD1, CPEB4, TES, KIF4A, RPL9, DMD, EMILIN3, RPS6KA2, MICALL1, POU2F1, ZNF354C, SCAF1, MAPK8IP1, TMEM37, HEG1, CSNK2A2, SKIL, TAOK1, STAT1, FER1L5, PCF11, FBXW9, ARC, RPS16, RPL18A, SELENOK, RPL32, KPNA2, VASH2, PIP5K1A, SLC25A3, RLF, RUNX1T1, EDEM3, SYBU, FAF2, KIF23, PRPF8, KLHL23, RBM15, LTBP2, GLCE, ADPRHL1, TOB2, HAPSTR1, DENND6A, BAMBI, PLCH1, KLHL15, STK11, COX7A2L, LRFN1, OCIAD1, SOCS6, MAMLD1, PAG1, SPIN3, TBC1D32, RBPMS2, FAM153A, MFSD2A, ECT2, RAB21, RAD54L2, DNAH17, KIF18A, CXorf38, SUPT6H, CMTM8, CRK, CDK9, GPR107, RBM47, SNRNP200, RACK1, ZNF143, EXOSC10, THRAP3, TGFB1, UNC50, PTCH1, FOXP2, PBK, CEP164, RUFY2, PABIR2, VCL, DMWD, RPL6, OSBP, TP53BP1, KATNA1, NOA1, RPL4, SYNRG, MTF1, WNT5A, RPS6, NR4A3, NCOA4, IDH1, RPS19, CCNL1, DOCK4, RPL15, RPL37, C5, ITPR1, DMPK, MINK1, FASTK, EXTL2, TCF19, DCTN2, SCARA3, RPL23, SIK3, ARHGAP26, DYNC1H1, TAOK2, DNAJB5, MAP4K5, NACA, HOXB5, LRRC45, TRIM2, TRERF1, TSPAN10, CAPN14, EMC9, CA14, PRR15L, ZXDB, FRMD6, FMN2, SON, BAHCC1, CBX2, ADORA2A, CDNF, RBMS1, ANKRD53, ING5, DOCK9, PTPRH, ZNF254, KHDRBS1, WIPF3, XBP1, DIAPH3, GRAMD1B, CENPN, H1-0, ZACN, G2E3, PRAME, SERTAD3, BICD1, TACC3, TPX2, TERF2, CSRNP1, MT-ND2, TAF7, NLK, B4GAT1, ISG15, C3, RGS14, ALDH3A2, EEF1A1, RBM15B, DEPDC1, PYGM, PRXL2A, ARHGAP11A, COX6C, OMA1, SETDB1, ATP6V0E2, LHX9, ZNF142, AOC3, MGAT2, HS2ST1, ANKRD26, SLC25A29, C6orf52, RPL23A, POU3F3, OPHN1, PHC3, ARHGAP24, ZKSCAN1, POLR1D, HDLBP, ARID5A, SLC16A3, ZBED4, DNAJC13, CENPA, PRRC2A, RPL12, CPEB2, MED15, LRIG1, SLX4, RLIM, CERCAM, SYNGR3, SNX10, ZBTB21, AKAP17A, CADM1, ATP6V1C1, ARCN1, KMT5B, ARFGAP1, PMP22, CIROP, BBIP1, PRKG2, NCAPH2, PIF1, GPRC5A, PPL, NACAD, RNF10, CCNT1, GOLGA3, TNK2, RPL13A, RPS18, ABCA1, LGALS1, BLTP3B, SKAP2, EAF2, LIG3, SGO2, SEC23A, SIAH1, ALAD, MYLK2, RPL3, SLC17A8, EXOC8, RPSA2, GPC1, FAM219A, RPLP2, ZNF714, TINCR, SLITRK5, SRRM2, PIGQ, HPS3, ARFGEF3, ERLIN1, PER1, KIF20B, ARID3B, AUTS2, NECTIN2, CASP3, AAK1, KITLG, PCDH7, ZNF703, FAM217B, GAS2L3, CREB5, TNFRSF12A, SYT11, LGALS3, GCN1, EIF3D, MAF, ACTMAP, TIMP2, DUSP16, GINS4, UNC5C, MAP7D1, CKAP5, TFE3, PLXDC2, ZC3H11D, CCDC9, RPL10, B9D2, IFRD1, SLC41A2, KRT8, L1CAM, B4GALT6, CDKN2D, WDR24, IRX6, ZNF75D, ANXA3, JUN, DTNA, KATNAL2, CKAP2, RIT1, CHD5, SLC1A1, GGNBP2, EPB41L2, SRCAP, SGK2, EIF4B, KCNAB3, MAFG, INHBB, EPHA4, STK35, ZNF251, BOD1L1, GABRR2, MAP3K13, TUBB4B, POFUT2, SLIT2, FRK, BTG3, FBRS, CXXC4, CASS4, ZNF248, ESD, ANKRD34A, DYNLT1, CDC42BPA, AFF4, RAB40B, FAT4, PFKFB3, UBOX5, ATP2A1, DUSP8, VSX2, HMGN3, DYNLT2, PDE5A, KBTBD7, LPIN1, WDR81, LHFPL4, ZNF274, RACGAP1, LPCAT1, ZKSCAN2, SRD5A1, PLK5, FIGNL1, BIRC5, H2BC18, CRTC1, RPS5, MYO10, CIRBP, RPL29, NCAPG, COL6A5, TACC2, BCAM, ANLN, ARL6IP1, TUBB2B, C1GALT1C1, CRISPLD1, UFM1, FZD10, C2orf69, ZBTB6, PKD1L1, KCNAB1, BTBD7, THG1L, RNF157, C22orf23, EIF3E, NFKBIL1, SLC48A1, RBSN, TAT, AFAP1, TMEM171, ZBTB48, TICRR, TRPM7, ZNF281, CHMP2A, TRAPPC12, EYA4, ANKRD13B, EIF3A, TAF9, MIDN, PPP1R15B, SLC25A6, BUB1B, S100A10, DR1, SEMA4D, RHOB, SOWAHA, GCLM, GOLGA6L10, B4GALNT1, JOSD1, ZFP62, MRTFA, KIF2C, BASP1, FZR1, TNXB, ZNF513, NUDT9, AMIGO1, CYFIP1, DCTN4, RPL28, ANAPC16, PLEKHF2, GLCCI1, RIPOR1, AADAT, TRAF6, CSTF1, ZNF785, ELOVL6, EZR, ADNP2, ZNF581, OSBP2, HTRA1, DLX1, RAPGEFL1, HAUS8, PANK4, LGR4, CCDC174, SLC2A6, SSR2, SPAG5, ZNF134, TMEM135, ZNF138, IGBP1, HES4, MAVS, PLK1, HOXA9, SERTAD1, TPM1, PHLPP2, ESYT1, DUSP1, CORO1C, ZZEF1, HIVEP1, MLXIP, UBC, GULP1, HMGN5, TMEM236, KLC1, AKIRIN2, ARHGAP23, INPP5D, FOXI3, BCL9L, EIF4A2, ZNF460, TPCN2, RNF144B, TGFBR3, TARS1, IBTK, HOXA5, RPS3A, CGA, SLC44A5, ATP8A1, TUBB6, SPATA2L, MAP2K6, TAB2, DACH1, PDSS2, XPR1, B3GAT3, RSBN1, NBPF19, GTF2F1, ABCG1, CNOT6L, RBM23, BUB1, LBHD1, TGIF2, SMC4, DNAL4, KCNJ12, LIN7C, TLK1, CDCA4, USP16, PEX12, DLL1, DCP1A, MAN1A2, OTX1, TIAL1, VAV1, DNAH10, ANKRD36, VDAC2, TNIK, C1S, ZNF713, BUB3, GPR78, SIX5, ZNF184, TBC1D10B, PRKX, AMER2, ZNF24, C6orf141, HMGA2, TRIP6, CCDC9B, LMO4, CNTROB, SACK1D, KIF18B, STEAP2, RPL27A, TM7SF3, SF3B3, RHOA, ACTG1, MEIS1, ZNF154, RASSF1, DCLK2, SSBP2, TM9SF4, SLC9A3, TCF25, ZNF496, ATF7IP, SIX3, C3orf18, EPHA7, TMEM117, ADGRL2, C1QTNF12, RASGEF1A, TAC1, UPP1, INCENP, FYCO1, EEF1A2, YWHAH, RPS2, DAPK1, HACE1, ADAM8, EP300, CRIM1, CEP152, ALAS2, MCL1, G0S2, CENPL, VPS35, PDLIM3, DAPK3, NELFA, UBE2R2, AZI2, CSTF2T, AURKB, CDCA8, SLC26A1, SKIDA1, RUMY1, C3orf38, TMEM143, CSNK1D, RAPGEF5, PPP1R15A, SLC35G1, SH2D3C, ARF1, RBMX, C6orf120, HGD, UBAP1, SUGP1, CCNB1, SCG5, EIF3F, MEX3C, RPL18, DNAH1, ARID1A, PABPN1, IMPDH2, YY1AP1, EMP3, FILIP1L, HBEGF, DNAJB9, PRKAG2, SLC5A3, GNA13, ZNF8, RPS9, CNN3, SORL1, EMILIN2, RPL24, COL5A3, STX6, JADE2, CCN1, PACSIN1, SPTAN1, ATF4, SMARCA2, EIF3L, EPB41L5, VIRMA, SUPT5H, LMNB2, RPS25, RPS8, SETD6, ECSIT, CCNP, DUSP3, MYH15, CARMIL1, PODXL, RPS11, RPL8, NOP53, PKNOX1, RPLP0, NR2F1, SENP5, NXF1, UBA1, SPATC1L, CBX7, KMT2D, GTSE1, CTDSPL, CNTNAP1, ZNF654, NCAPD2, ZSCAN22, IGFBP5, ZFP14, RIDA, CD302, TMEM14C, GEM, CDKL3, AURKA, RTKN2, TPT1, PEA15, P2RY1, TANC1, PCYOX1, TSTD2, UNK, WEE1, TNC, LCOR, ATP11C, NEU1, SHC1, MYL6, COLGALT2, CLIC1, ZNF510, TCF4, NAPSA, GNAI3, RUNDC1, TRIB1, ZBTB12, B3GAT1, RPS3, FLRT1, UNC119B, NEXN, TMT1B, KLHL29, RPS23, EIF2S3, TADA2B, PIR, KLHL11, BCOR, RAB39B, DLGAP5, GLI1, ELP4, EIF3H, ANKRD52, UBXN7, ELAVL2, ZNF235, SGMS2, ST8SIA5, GLI2, CTNNAL1, CNTF, AGO2, BRD10, PCBP2, DENND5A, EEF2, NOD1, VWA7, CS, UBP1, RAB33B, HNRNPA0, CPNE1, ZNF687, NUCB2, ITPRID2, TPM4, RPS24, RELA, MMP11, RPSA, GPR85, MPZL2, GNL1, ZNF264, GPATCH8, PPEF2, IRGQ, ZNF646, EEIG1, KIFC1, CAMLG, MEF2C, AEN, CLU, RBBP6, RIMBP3, TMEM167B, AP2B1, UHMK1, CSF1, RPS14, NAP1L3, LUZP1, RPL5, CDT1, SIX1, BTF3
